Paper: PMC9832261
Gene lists read by software from the paper's tables and supplementary files (Rummagene). Names were converted to human gene symbols, whatever the organism studied; row order is not kept.

Column: 13018_2022_Article_3465.nxml--Gene
Caption: protein expression or potential pathways and targets that may be associated with GIONFH (Fig. **3**)  Annotation (18DEG’s)EPB41BNIP3LKLF1SLC7A5C10orf10ASXL1CD86FCGR3AFCGR2BCYBBTLR2TLR4ITGAXTLR8TLR1FCGR2ATYROBPMS4A6A
Genes (18): KLF1, FCGR2B, TLR1, MS4A6A, TLR8, CD86, ASXL1, TYROBP, FCGR2A, EPB41, CYBB, ITGAX, SLC7A5, FCGR3A, DEPP1, BNIP3L, TLR4, TLR2
